Paper: PMC11415116
Source: Rummagene, which extracts columns of genes from supplementary tables. Genes are given as human symbols even where the study used another organism, and not in the table's order.

Column: txd-10-e1714-s001.pdf-0-Gene
Genes (51): HLA-DPA1, GBP4, CD3D, EGR1, CXCL13, GBP5, CD3G, TNFRSF9, NR4A1, HLA-DQB1, AIM2, STAT1, KLF2, CD38, BATF, KLRK1, ATF3, SP140, CD48, LAG3, PIK3CD, IFI27, CARD16, TLR8, HLA-DRB1, IL2RB, IL12RB2, FCGR1A, GZMA, NKG7, TNF, CCL5, JUN, CLEC4C, CCR5, CGAS, ST8SIA4, CD2, TIGIT, PRF1, FOS, CD8B, HLA-DPB1, CD8A, IFNG, BTLA, SLAMF7, FASLG, GZMK, SH2D1A, CD96

Column: txd-10-e1714-s001.pdf-1-SLAMF6
Genes (49): HLA-A, ZAP70, PTPRC, CXCR6, LCK, JAK3, IFI44, GZMH, ICOS, IDO1, CTSW, CHCHD10, CALHM6, CD74, CD3E, ISG20, CCR2, SLAMF8, SIRPG, IFI6, LCP2, APOLD1, PDCD1LG2, SELL, CD5, LILRB1, CD27, PSMB9, WARS1, CD7, LST1, CXCL9, ARG1, PTPN7, CXCL10, IL2RG, IL21R, AOAH, HLA-DQA1, CXCR3, APOL1, OASL, PHEX, IRF8, HLA-DRA, TLR7, APOE, PTPN22, SELPLG

Column: txd-10-e1714-s001.pdf-2-GZMB
Genes (33): IFI30, GBP1, KRT19, FCGR2A, KLRD1, KRT8, CD6, FCER1A, AGR2, FOXP3, S100A9, MUC1, MX1, ISG15, IFIT1, CD14, C1QB, CXCL11, MS4A6A, SLA, TNC, IL2RA, TIMP1, CD209, CD247, CD86, THEMIS, NCAM1, SLPI, CTSS, SOCS3, CTLA4, FCGR2B

Column: txd-10-e1714-s001.pdf-3-Gene
Genes (49): HLA-DMB, LAP3, NKG7, LILRB1, CXCL13, GBP4, AIM2, CD3D, KLF2, CD74, CX3CR1, KLRK1, PSMB9, PDCD1LG2, PTPRC, GZMA, IFI44, TLR8, PIK3CD, ST8SIA4, TLR7, LAIR1, IL12RB2, TNFSF18, CCL5, FCGR1A, TNF, GZMK, CD8A, IFNG, CARD16, HLA-DRA, IFI6, ADAMDEC1, B2M, PTGER4, AOAH, CCR5, FASLG, SH2D1A, HLA-DPA1, TGFBR1, JAK3, GBP5, NR4A1, CD38, STAT1, TNFRSF9, APOL1

Column: txd-10-e1714-s001.pdf-4-PLAU
Genes (49): IL21R, SLAMF7, GZMH, TIGIT, HLA-DQA1, PRF1, LAG3, KLRD1, TNFSF4, EGR1, PTX3, CTSW, LCP2, HLA-DMA, IL2RB, LILRB2, CALHM6, LCK, C1QB, ITGB2, FPR1, CD14, LY96, TNC, HLA-DPB1, GIMAP5, FN1, APOE, THEMIS, CD84, FOS, IL10RA, CD2, CR1, PTPN22, HLA-A, HLA-DRB1, CASP1, SP140, FCGR2A, ALOX5, TIMP1, CGAS, CD48, CHCHD10, CXCL10, CD86, CD3G, GBP1

Column: txd-10-e1714-s001.pdf-5-BATF
Genes (52): CD4, IL33, CD27, FCGR2B, ATF3, IL2RA, HLA-DQB1, BASP1, CD163, CXCL11, CD96, IDO1, AREG, TBX21, SIRPG, C1QA, KLRG1, NCAM1, ACKR1, MS4A4A, LTF, CD72, ARG1, HAVCR2, FCER1G, IFI27, KRT8, THBS1, LST1, LILRB4, IL2RG, FCER1A, CXCR3, IL18, VCAM1, MAF, PLAAT4, WARS1, CCL2, CCR2, CD209, BTLA, APOLD1, CMKLR1, MS4A7, C3AR1, OASL, NOX4, AQP1, MS4A6A, IFI30, CTSS

Column: txd-10-e1714-s001.pdf-6-HDC
Genes (5): KLRC1, VCAN, CCR1, CXCL14, CXCL9

Column: txd-10-e1714-s001.pdf-7-Gene
Genes (50): SP140, CD3D, GZMA, KLRK1, CD3G, KLF2, CCR5, TNF, FCGR1A, GIMAP5, AIM2, TLR8, GBP4, NKG7, PSMB9, LAP3, HLA-DRA, PTPRC, HLA-DPA1, CARD16, TNFSF10, CD2, CALHM6, IFNG, PDCD1LG2, CX3CR1, APOL1, B2M, CCL5, HLA-DMB, LILRB1, IL12RB2, CD74, CASP1, SH2D1A, AOAH, PTPN22, STAT1, CXCL13, PIK3CD, GZMH, FASLG, NR4A1, IFI44, GZMK, THEMIS, IFI6, CD8A, EGR1, ST8SIA4

Column: txd-10-e1714-s001.pdf-8-TNFRSF9
Genes (49): SLAMF7, ALOX5, FCGR2B, TLR7, CDKN1A, FOS, TBX21, ADAMDEC1, CXCL10, IL2RB, FPR1, HLA-DQA1, ACKR1, HLA-DPB1, CD38, HLA-A, LCP2, LCK, HLA-DMA, CD8B, PRF1, GBP5, KLRD1, AQP1, BATF, LAIR1, TIMP1, CD84, CD86, CGAS, IL2RA, IFI27, SLAMF6, JAK3, CXCR3, TNFSF18, ZAP70, CD48, BTLA, IL10RA, TIGIT, CCR2, HLA-DRB1, LAG3, FCER1A, APOE, CTSW, PLAAT4, CD96

Column: txd-10-e1714-s001.pdf-9-IL18
Genes (42): JUN, CR1, IFI30, IL21R, CD14, CD27, LY96, LILRB4, CXCL11, HAVCR2, CTSS, SIRPG, SELPLG, ICOS, C1QB, MS4A4A, APOLD1, KLRC1, C1QA, LTF, ATF3, IL33, MS4A6A, IL2RG, ARG1, CXCR6, IDO1, CD3E, TNC, CD163, CD209, MS4A7, LST1, CD4, HLA-DQB1, NCAM1, GBP1, HLA-G, FN1, CHCHD10, ITGB2, FCGR2A

Column: txd-10-e1714-s001.pdf-10-Gene
Genes (50): APOL1, MAF, CARD16, STAT1, CCR5, TLR7, LAP3, GZMK, GBP5, CD74, TGFBR1, CHCHD10, TIMP1, NKG7, GBP4, AOAH, CXCL13, FCGR1A, CGAS, EGR1, CXCL10, PTPRC, SH2D1A, CCL5, HLA-DRA, TNF, GZMH, NR4A1, TNC, APOE, AIM2, IFI6, TNFSF4, B2M, ST8SIA4, KLRK1, CD8A, CD3D, GZMA, KLF2, IFI44, CALHM6, IFNG, CD38, HLA-A, LILRB1, IL12RB2, FASLG, PDCD1LG2, TLR8

Column: txd-10-e1714-s001.pdf-11-CD2
Genes (49): BATF, HLA-DPB1, SLAMF7, HLA-DQB1, HLA-DQA1, PRF1, GBP1, HLA-DPA1, LCK, LAG3, CX3CR1, KLRD1, BTLA, IL21R, LST1, LCP2, MS4A6A, JUN, TIGIT, PTPN22, ARG1, THEMIS, CTSW, KRT8, GIMAP5, ITGB2, FPR1, MX1, CD86, IFI27, CD3G, ADAMDEC1, IFIT1, ALOX5, HLA-DRB1, TNFRSF9, FCGR2A, JAK3, LAIR1, FOS, HLA-DMB, CD96, PSMB9, SIRPG, WARS1, CD84, CXCR3, IL2RB, CD48

Column: txd-10-e1714-s001.pdf-12-TNFSF18
Genes (50): CXCL9, CD209, ISG15, CTSS, IL2RG, CXCL11, APOLD1, VCAN, CR1, CD4, SELL, IFI30, IL2RA, HAVCR2, AREG, CD27, CLEC4C, SLAMF6, CD3E, MS4A7, HDC, CD163, BASP1, KLRG1, CXCL14, SELPLG, C1QA, ATF3, CCR1, KRT19, FCGR2B, CCL2, PTX3, GZMB, C3AR1, CD14, IDO1, PLAU, OASL, KLRC1, NCAM1, FN1, VCAM1, MS4A4A, C1QB, FCER1G, CCR2, SHROOM3, LILRB2, FCER1A

Column: txd-10-e1714-s001.pdf-14-Gene
Genes (50): FCGR1A, GIMAP5, IL12RB2, PTPN22, CARD16, CD3G, CCR5, HLA-DQA1, AIM2, KLF2, CXCL13, GBP4, IFI44, GZMK, LAP3, CD3D, HLA-DPA1, APOL1, CD8A, ST8SIA4, IFNG, GZMH, PSMB9, HLA-DRA, PDCD1LG2, JAK3, CCL5, TNFRSF9, THEMIS, SLAMF7, GBP5, FASLG, PIK3CD, SP140, TLR8, GZMA, AOAH, B2M, STAT1, NKG7, TNF, PTPRC, NR4A1, SH2D1A, CD74, TNFSF10, CASP1, IFI6, CD2, KLRK1

Column: txd-10-e1714-s001.pdf-15-HLA-DPB1
Genes (49): TLR7, CD48, CD84, CDKN1A, TBX21, CD8B, LAIR1, ZAP70, ICOS, CTSW, PRF1, HLA-DRB1, FCGR2B, IL2RB, TIMP1, CD27, HLA-DMA, IL2RA, CXCR3, LCK, CGAS, IL10RA, CXCL10, CCR2, CALHM6, FOS, APOLD1, SLAMF6, CD96, HLA-A, IFI27, LCP2, PLAAT4, ADAMDEC1, CD86, EGR1, HLA-DMB, AQP1, BTLA, LILRB1, IL18, TIGIT, BATF, FCER1A, IL2RG, CD3E, CD38, CX3CR1, LAG3

Column: txd-10-e1714-s001.pdf-16-ACKR1
Genes (43): CTSS, GBP1, TNFSF18, C1QA, HLA-DQB1, ARG1, MS4A4A, CD209, IL21R, HDC, ALOX5, IFI30, MS4A7, HAVCR2, IDO1, C1QB, CXCR6, CD14, CHCHD10, FCGR2A, CD163, LY96, CD4, FPR1, FN1, MS4A6A, HLA-G, KLRC1, APOE, SIRPG, KLRD1, ATF3, JUN, IL33, LST1, ITGB2, CXCL11, TNC, LILRB4, CR1, LTF, SELPLG, OASL

Column: txd-10-e1714-s001.pdf-17-Gene
Genes (50): CLEC4C, FASLG, CD7, HLA-DPB1, CD6, CD247, HLA-DRB1, OASL, BATF, KLRK1, CD27, CD3G, WARS1, AIM2, BTLA, SP140, TAP2, STAT1, MYD88, CXCL13, IFNG, CD2, JUN, ICOS, ZAP70, CCL5, LAG3, PTPN7, IFI27, APOLD1, IDO1, CD8B, TIGIT, PIK3CD, IL2RB, CD3E, IL21R, CASP4, TNF, FOXP3, HLA-DQB1, HLA-DPA1, PHEX, CD8A, GBP5, PRF1, TNFRSF9, CD48, SLAMF7, HLA-B

Column: txd-10-e1714-s001.pdf-18-CXCR3
Genes (48): TCF7, IL18BP, CD3D, KLF2, IL18, SLAMF6, CTLA4, CGAS, CD96, CD74, PSMB9, MERTK, PTPN22, CARD16, LST1, RGS5, LCK, SH2D1A, ATF3, IKZF1, NKG7, HLA-DRA, GBP4, HLA-DRB3, TAP1, EZH2, CSF2RB, ISG20, CXCL9, SELPLG, CCR5, IRF8, CD38, TNFRSF4, ST8SIA4, CHCHD10, CD5, IFI44, CTSW, PRDM1, SIRPG, CCR2, MAPK13, IL2RG, SLAMF8, TLR8, JAK3, HLA-DQA1

Column: txd-10-e1714-s001.pdf-19-NR4A1
Genes (16): APOL1, ARG1, TM4SF18, ISG15, PDCD1LG2, FOS, CXCR6, IL27RA, CXCL11, CCR4, GBP1, AGT, SELL, IL1RN, GNLY, NOD2
